Paper: PMC4067558
Source: Rummagene, which extracts columns of genes from supplementary tables. Genes are given as human symbols even where the study used another organism, and not in the table's order.

Column: mmc4.xlsx-Table_S14A_CNV-based-NetBag1g_69g_w10kbfk
Caption: evidence from various sources, an additional 68% (67/98) are likely to affect ASD risk (**Tables S14**)  Tables S14A–S14E. Characterization of Genes Selected by NETBAG
Genes (69): BRMS1L, MAPK7, DBT, KCNH8, RPL19, PARD3, MAPK12, ZEB2, IL33R, NRXN3, SH3GL3, DBI, CBS, PIK3CB, PTPRD, BHLHE22, CYFIP1, ANKS1B, MSI2, CAMK2G, MAX, CACNA1B, SHANK2, RNASE6, MAPK8, PLCB1, PRKN, SKI, SCAPER, SYNCRIP, ABCA1, FLNA, UBE3A, KAT2B, SYNJ2, PRKAB2, TRIP12, UHRF1, RAP1GDS1, GALR1, CSNK1D, SMARCA2, RIMS1, CRKL, NRXN1, ABL1, NTSR2, TNK2, DDX53, ARHGDIA, DTNA, GRID2, PSMC2, DLGAP2, LARGE1, CHRNA7, MAPK3, CDK4, LSAMP, SETD5, ZSCAN2, DPP6, ETS1, TBP, UBE2W, LIMK1, SOD2, SYNGAP1, CHD2

Column: mmc4.xlsx-Table_S14A_CNV-based-FMRP_Darnell
Caption: evidence from various sources, an additional 68% (67/98) are likely to affect ASD risk (**Tables S14**)  Tables S14A–S14E. Characterization of Genes Selected by NETBAG
Genes (24): LARGE1, FASN, RALGAPA1, SKI, PLCB1, HERC2, SHANK2, DTNA, ARID1B, TNK2, SHANK3, ARHGAP32, SMARCA2, SETD5, NRXN1, MBP, PLPPR4, ZEB2, TRIP12, PTPRD, DLGAP2, SYNGAP1, SPTB, LLGL1

Column: mmc4.xlsx-Table_S14A_CNV-based-FMRP_Ascano
Caption: evidence from various sources, an additional 68% (67/98) are likely to affect ASD risk (**Tables S14**)  Tables S14A–S14E. Characterization of Genes Selected by NETBAG
Genes (15): PLCB1, DNAJC2, SNX9, LARGE1, ARHGAP22, MTHFD1, GTF2IRD1, TAOK2, ABL1, OTUD7A, HERC2, PARD3, VLDLR, KIFC1, SMC2

Column: mmc4.xlsx-Table_S14A_CNV-based-Synapse_Grant-full
Caption: evidence from various sources, an additional 68% (67/98) are likely to affect ASD risk (**Tables S14**)  Tables S14A–S14E. Characterization of Genes Selected by NETBAG
Genes (23): CSNK1D, SHANK2, LSAMP, SH3GL3, OPCML, NRXN1, RAP1GDS1, PLCB1, SYNCRIP, PTPRD, DTNA, MBP, DLGAP2, OGDHL, RAB5A, SNX9, RIMS1, PTPRS, DPP6, CYFIP1, APOD, SYNGAP1, SHANK3

Column: mmc4.xlsx-Table_S14A_CNV-based-hi055
Caption: evidence from various sources, an additional 68% (67/98) are likely to affect ASD risk (**Tables S14**)  Tables S14A–S14E. Characterization of Genes Selected by NETBAG
Genes (21): WDR4, KLF13, ABL1, TRIP12, MAPK11, PTPRD, PSMC2, FBXL20, SYNCRIP, SOD2, DTNA, PIK3CB, PHF1, FLNA, ZEB2, RAB5A, CSNK1D, ATOH1, PCYT1A, LSAMP, ZSCAN2

Column: mmc4.xlsx-Table_S14A_CNV-based-NeuroF
Caption: evidence from various sources, an additional 68% (67/98) are likely to affect ASD risk (**Tables S14**)  Tables S14A–S14E. Characterization of Genes Selected by NETBAG
Genes (32): CBS, RAB5A, DTNA, LSAMP, ABL1, SOD2, NTSR2, PARD3, PRKN, MYO15A, DLGAP2, PTPRS, PIK3CB, APOD, SHANK3, MBP, SH3GL3, SYNGAP1, PLPPR4, PLXNA3, GRIN3A, FOXD4, CYFIP1, PLCB1, KCNH8, SHANK2, CYP7B1, SKI, NRXN1, GJA8, ZEB2, SLC26A5

Column: mmc4.xlsx-Table_S14A_CNV-based-NeuroF_EM
Caption: evidence from various sources, an additional 68% (67/98) are likely to affect ASD risk (**Tables S14**)  Tables S14A–S14E. Characterization of Genes Selected by NETBAG
Genes (25): PIK3CB, SKI, CHRNA7, PLPPR4, ATOH1, KCNH8, GRIN3A, CYFIP1, NRXN1, DLL1, SOD2, SHANK2, SLC26A5, SHANK3, PARD3, ABL1, PLCB1, PRKN, FOXD4, RAB5A, PLXNA3, CYP7B1, APOD, SYNJ2, SYNGAP1

Column: mmc4.xlsx-Table_S14A_CNV-based-Candidate_stringent
Caption: evidence from various sources, an additional 68% (67/98) are likely to affect ASD risk (**Tables S14**)  Tables S14A–S14E. Characterization of Genes Selected by NETBAG
Genes (25): RAB5A, DLGAP2, HERC2, LSAMP, SHANK2, LARGE1, SYNCRIP, PLCB1, NRXN1, CSNK1D, TRIP12, SYNGAP1, TNK2, MBP, SMARCA2, PTPRD, ABL1, RALGAPA1, ZEB2, ARHGAP32, SKI, DTNA, PLPPR4, SETD5, SHANK3

Column: mmc4.xlsx-Table_S14A_CNV-based-Dominant_ASD_ID_genes
Caption: evidence from various sources, an additional 68% (67/98) are likely to affect ASD risk (**Tables S14**)  Tables S14A–S14E. Characterization of Genes Selected by NETBAG
Genes (8): SYNGAP1, NRXN1, UBE3A, EHMT1, SMARCA2, ZEB2, SKI, SHANK2

Column: mmc4.xlsx-Table_S14B_Gene_characteriz-NetBag2g_113g_w10kbfk
Caption: evidence from various sources, an additional 68% (67/98) are likely to affect ASD risk (**Tables S14**)  Tables S14A–S14E. Characterization of Genes Selected by NETBAG
Genes (110): TNK2, UBE2W, MAPK8, CHD2, MAPK3, CDK2, SYNCRIP, SHANK2, STEAP3, CHRNA7, IL33R, RNASE6, STAU2, NTSR2, UBE3A, TBP, FLNA, EHMT1, ARHGAP32, SCAPER, SH3GL3, ZEB2, CBS, SOD2, SYNGAP1, RAC3, BAZ1B, RIMS1, ANKS1B, SNX9, UHRF1, TSSK2, NRXN3, RER1, CYP7B1, CEP70, SMAP1, SETD5, RTCA, DLGAP2, LSAMP, LARGE1, CHD1L, STAC2, PLCB1, DBT, SYNJ2, IKBKG, GRID2, ZNF516, PRKAB2, MAPK7, TUBGCP5, RNASE1, PMPCB, ABCA1, ABL1, CDK4, PARD3, CUTA, CAMK2G, RAP1GDS1, GALR1, CUL2, CRKL, SREBF1, SMC2, ATOH1, TICAM1, WDR4, MAX, KLF13, RAB5A, PSMB1, MSI2, SMARCA2, PSMC2, CYFIP1, DBI, TRIP12, BNC1, PRKN, CSNK1D, NRXN1, SKI, TAOK2, ETS1, MAPK11, SNRPN, BHLHE22, RFX3, SNX14, MAPK12, BRMS1L, LIMK1, DTNA, ESR2, KCNH8, PCYT1A, ARHGDIA, CACNA1B, PTPRD, ZSCAN2, DPP6, PIK3CB, RPL19, ERCC6, PPP3CB, WTAP, KAT2B

Column: mmc4.xlsx-Table_S14B_Gene_characteriz-HPO_het_dom_Gene_symbol
Caption: evidence from various sources, an additional 68% (67/98) are likely to affect ASD risk (**Tables S14**)  Tables S14A–S14E. Characterization of Genes Selected by NETBAG
Genes (5): UBE3A, TBP, ABL1, SKI, EHMT1

Column: mmc4.xlsx-Table_S14B_Gene_characteriz-HPO_hom_rec_Gene_symbol
Caption: evidence from various sources, an additional 68% (67/98) are likely to affect ASD risk (**Tables S14**)  Tables S14A–S14E. Characterization of Genes Selected by NETBAG
Genes (8): ABCA1, CBS, DBT, NRXN1, ARHGDIA, ZEB2, ERCC6, LARGE1

Column: mmc4.xlsx-Table_S14B_Gene_characteriz-MPO_het_dom_Gene_symbol
Caption: evidence from various sources, an additional 68% (67/98) are likely to affect ASD risk (**Tables S14**)  Tables S14A–S14E. Characterization of Genes Selected by NETBAG
Genes (11): SYNGAP1, GRID2, SNRPN, SKI, LARGE1, CSNK1D, RER1, SHANK2, UBE3A, CHD2, EHMT1

Column: mmc4.xlsx-Table_S14B_Gene_characteriz-MPO_hom_rec_Gene_symbol
Caption: evidence from various sources, an additional 68% (67/98) are likely to affect ASD risk (**Tables S14**)  Tables S14A–S14E. Characterization of Genes Selected by NETBAG
Genes (30): CBS, DBI, ARHGDIA, UHRF1, PLCB1, ABL1, PTPRD, DBT, BHLHE22, DPP6, ESR2, MAPK3, CACNA1B, TICAM1, PRKN, CYFIP1, CRKL, LIMK1, PARD3, SOD2, NTSR2, LSAMP, DTNA, SYNJ2, ATOH1, RIMS1, NRXN1, CDK4, ERCC6, CHRNA7

Column: mmc4.xlsx-Table_S14C_Gene_candidacy_tier-NetBag2g_113g_w10kbfk
Caption: evidence from various sources, an additional 68% (67/98) are likely to affect ASD risk (**Tables S14**)  Tables S14A–S14E. Characterization of Genes Selected by NETBAG
Genes (111): TSSK2, PLCB1, TICAM1, SMAP1, PSMB1, RAC3, TRIP12, SYNGAP1, FLNA, MAPK11, ARHGDIA, RTCA, CHD1L, KCNH8, RPL19, PARD3, RFX3, SMC2, KLF13, CEP70, BHLHE22, CDK2, CRKL, STEAP3, IL33R, ETS1, CHD2, SYNCRIP, SYNJ2, WTAP, SNRPN, NTSR2, DPP6, ZSCAN2, CAMK2G, ABCA1, NRXN3, PMPCB, UHRF1, SHANK2, IKBKG, DTNA, BAZ1B, SREBF1, SNX14, DDX53, WDR4, TUBGCP5, PIK3CB, RNASE6, SCAPER, RNASE1, MAPK8, CDK4, SNX9, STAU2, ESR2, CYFIP1, CSNK1D, ANKS1B, RIMS1, SKI, TBP, EHMT1, TNK2, RER1, TAOK2, BNC1, ABL1, RAB5A, GRID2, LSAMP, PCYT1A, PPP3CB, ZEB2, ATOH1, GALR1, ERCC6, MSI2, LIMK1, CUTA, SOD2, UBE3A, KAT2B, DLGAP2, UBE2W, CACNA1B, SETD5, DBT, SMARCA2, CHRNA7, PRKAB2, MAPK12, BRMS1L, MAPK7, MAPK3, RAP1GDS1, LARGE1, ZNF516, NRXN1, STAC2, SH3GL3, PRKN, DBI, MAX, ARHGAP32, CBS, PTPRD, CUL2, PSMC2, CYP7B1

Column: mmc5.xlsx-Table_S15-pre-DAPPLE_ASD_input_336g
Caption: LoF SNVs; Figures 5A, 5B, and S5. The union set of 336 unique genes (**Table S15**)  Table S15. Functional-Group Enrichment for DAPPLE Results
Genes (337): L1CAM, FCRL6, SH3GL3, RAB39B, ABL1, DLGAP2, ANKRD11, PIR, RAP1GDS1, NLGN3, ZFYVE26, WDFY3, LARGE1, CBS, RAB5A, ZNF516, SPATA13, MID1, CHD8, PLXNB1, SKI, SPP2, DBT, ARX, SCUBE2, STEAP3, CSDE1, UBE3A, LMTK3, ARHGDIA, PPP1R15B, BRWD1, ADGRG4, MPHOSPH8, CDKL5, TBR1, KCNH8, UPF3B, IQSEC2, CUBN, SLC25A39, SYNGAP1, SHANK3, MECP2, KATNAL2, SMAD4, RABGGTA, FOXP1, MCF2, TSC1, DLL1, RPL19, CHRNA7, POGZ, TCF3, OTC, ASAH2, CXCR3, TUBGCP4, CHD1L, MEF2C, ZMYND11, MAPK7, CSTF2T, FREM3, IL33R, EHMT1, NRXN1, TSSK2, CACNA1B, SLC9A6, GYG2, MBD5, BEND2, RTCA, PARD3, MTMR12, MED13L, PCDHA13, TRPM5, SNX9, NUAK1, NF1, TRIP12, KLF13, PRKN, CUTA, MAGEC3, ADNP, AP1S2, TCF4, SLC7A7, CYFIP1, RALGAPA1, BCL11A, SCN2A, PSMC2, MAPK11, BHLHE22, TAOK2, NEXMIF, SMARCC2, ANO5, KIAA0232, DRP2, ABCA1, PTPN11, NTSR2, DGAT2L6, KAT2B, LAMP2, DMD, BLTP2, CDK4, LTN1, IQGAP2, TNK2, TBX18, FAM91A1, HRAS, RFX3, SETBP1, ATP10D, UBE2W, RELN, ECM2, DIP2A, ZEB2, NDP, SCN1A, TRIM17, SCN8A, APH1A, PCDH11X, CASK, ZSCAN2, BNC1, VCP, SREBF1, RAB2A, PTEN, PDCD1, DNAH5, PHF2, ARHGAP32, HEPACAM, MED12, IGF2, MAPK12, CHD7, YWHAE, OSER1, STXBP1, ESR2, RAC3, COL25A1, FLNA, WTAP, PPP3CB, MAX, PSMB1, LRP2, NLGN4X, GALNT18, FGFR2, DIP2C, RNF38, SOD2, DDX53, KDM6A, KCNJ11, SCAPER, UHRF1, SNRPN, DMPK, UNC80, CEP70, KRAS, IKBKG, ADAM33, KDM6B, MAPK8, SYN1, PCDH19, CACNA2D3, RNASE6, STAU2, AFF2, PMPCB, SRCAP, SLC6A8, NHS, ATP1B4, PRPF39, TUBGCP5, PAFAH1B1, FOXG1, ATRX, OCRL, SETD2, CDC42BPB, CNOT3, GRIN2B, RAD21L1, BRAF, NFIX, NRXN3, ANK2, PPM1D, CSNK1D, ARSH, PRKAB2, PTCHD1, PTPRD, ZCCHC13, TSC2, RNASE1, MTHFS, CRKL, PRDX4, ITIH6, USP15, VSIG1, IL1RAPL1, DST, ACSL4, FGD1, DPP6, DYRK1A, PAX5, MAPK3, RNF128, PHF8, LUZP4, SYNJ2, CT45A5, GRIA3, BTN1A1, CREBBP, ZNF292, RPS6KA3, SYNCRIP, ARSF, BRMS1L, PLCB1, NFIA, TBP, EPHB2, FMR1, KMT2C, LIMK1, SCP2, POLRMT, KIAA1210, PHF6, GALR1, KMT2E, ETFB, UBR3, HSD17B10, TSPAN17, GRID2, FAM8A1, KMT5B, STAC2, SMARCA2, RNF135, CAMK2G, SETD5, SHANK2, PCYT1A, RIMS1, SMC2, ST3GAL6, NSD1, MTMR8, NIPBL, ARID1B, MFRP, WDR4, RAI1, OPHN1, SUCLA2, MSI2, CTTNBP2, NR3C2, FLG, EFCAB5, CBX4, CUL3, HAUS7, GIMAP8, ATOH1, TM4SF19, SATB2, BAZ1B, ERCC6, ETS1, NAPRT, ACACB, SNX14, KDM5C, THSD7A, CYP7B1, RER1, SMAP1, PQBP1, UBN2, LSAMP, RO60, TICAM1, CDK2, ZNF157, DBI, MAP2K1, CACNA1C, SVIL, PCOLCE, SPRED1, SRPX2, CHD2, NCKAP1, FTSJ1, ANKS1B, DCX, TMLHE, RTL4, PIK3CB, ITGA5, TBC1D23, SMC1A, ATP1B1, DTNA, MDM2, SPAST, CACNA1F, CUL2
